Paper: PMC10817408
Gene lists read by software from the paper's tables and supplementary files (Rummagene). Names were converted to human gene symbols, whatever the organism studied; row order is not kept.

Column: aging-16-205429-s002.xlsx-Supplementary_Table_3-Supplementary_Table_3_224_membrane-related_genes
Genes (223): ADAMTS18 MUSK FRAS1 PAPLN CTSB LAMC1 ADAM9 HAPLN2 AGRN TINAG DDR1 COL12A1 SPON2 ISLR ITGA8 ITGB5 VWA1 SLIT1 P3H2 FREM1 SDC1 TIMP3 FMOD GPC5 ITGA4 ITGB3 ITGA6 ITGA7 VTN COL6A2 HMCN2 EFEMP1 CERT1 HSPG2 SEMA3B COL5A1 ADAMTS2 ECM1 DAG1 UNC5B ITGB8 GPC4 FBN2 ADAMTS10 CCDC80 TENM4 COL9A2 SLIT2 LAMC2 COL4A3 LAMA4 FBLN1 MATN2 NTN4 SMOC1 MATN4 POSTN MMP26 COL8A2 EGFL6 ITGA5 MMP2 EGFLAM CTSD OGN GPC2 SDC4 COL4A5 MEP1A SPOCK2 SMOC2 COL2A1 MEP1B TGFBI SPOCK1 LAMB1 LAD1 COL18A1 FREM2 TGFB2 COL8A1 ITGB1 ITGB7 PXDNL EVA1B PTN CSPG4 TIMP2 ROBO1 UNC5A GPC3 MMP1 ITGAX LAMC3 SLIT3 ROBO3 UNC5C ITGA9 DDR2 TENM2 FBN3 MMP21 LAMA1 RECK LAMA3 COL6A1 OPTC ITGA3 COL28A1 COL13A1 ACAN BGN ADAMTS4 LUM HMCN1 CTSA COL7A1 P3H1 RPSA CD151 ADAMTS1 NTN1 ITGB2 FBN1 LAMB2 ANG ADAMTS19 NELL2 ADAMTS5 FGF9 MMP14 FBLN2 SERPINF1 ITGA2B ITGAM FN1 COL4A6 LAMA5 COL15A1 NID2 MMP17 COL9A3 LAMA2 TENM3 PHF13 MMRN2 AMELX TLL1 MEGF9 TINAGL1 TENM1 ADAMTS17 COL4A1 ACHE ADAM10 FBLN5 ITGAV ADAMTS6 ITGB6 ADAMTS16 ROBO2 DCC ROBO4 ADAMTS9 ADAMTS7 COL4A2 ADAMTS15 NELL1 MPZL2 NPNT PXDN COL6A3 HAPLN1 SPOCK3 ITGA10 PODN ADAMTS3 DCN TNC ADAMTS13 LAMB4 ITGB4 ADAMTS8 ITGA2 THBS4 LOXL1 ADAMTS20 EVA1A EFEMP2 SPON1 MEGF6 VCAN COL9A1 THBS2 THBS1 COL17A1 UNC5D SMC3 TIMP1 FREM3 MMP7 EVA1C GPC1 PTPRF MATN1 LAMB3 USH2A COL14A1 ADAM17 COL4A4 BCAN GPC6 COLQ CST3 SPARCL1 SPARC LOXL2 CD44 NID1 ITGA1 ADAMTS14 LOXL4 AMTN
